Gene lists read by software from the paper's tables and supplementary files (Rummagene). Names were converted to human gene symbols, whatever the organism studied; row order is not kept.

Genes (12): PTPN22 KIF5A RUNX1 IL10 STAT4 CTLA4 TNFAIP3 CIITA CD40 TNFRSF14 PADI4 PRKCQ
Column: oarrr-1-179.nxml--Genetic_Loci
Caption: RA susceptibility: HLA DRB1, PTPN22, 6q23, STAT4 and,TRAF1/C5 (PADI 4 asian descent only).14 See **Table 2**  Genes/loci associated with the etiology of rheumatoid arthritis14,69–71HLAPTPN22C5-TRAF1CTLA4STAT4PADI4FRLG1TNFRSF14TNFAIP3PRKCQKIF5ACD40RUNX1CIITAIL-10

Paper: PMC5074722
